Paper: PMC9034311
Source: Rummagene, which extracts columns of genes from supplementary tables. Genes are given as human symbols even where the study used another organism, and not in the table's order.

Column: main.nxml--Unnamed_0
Caption: in more than 10% of samples and were not included in the downstream analyses (**Table 1**)  Cytokine levels in the study sample. Lower Limits of Detection (LLOD), Number of samples and percentage in which the signal was below the LLOD. Mean, median, minimum (Min.). maximum (Max.) concentrations are indicated. Crosses indicate the cytokines retained for further downstream analysisIL-1alphaIL-1betaIL-2IL-4IL-5IL-6IL-7IL-8IL-10IL-12p70IL-12/-23 p40IL-13IL-15IL-16IL-17ATNF-alphaTNF-betaIFN-gamma
Genes (12): IL6 IL2 LTA IL4 IL13 IL17A IFNG IL7 IL10 TNF IL5 IL15
